Source: Rummagene, which extracts columns of genes from supplementary tables. Genes are given as human symbols even where the study used another organism, and not in the table's order.

Genes (715): ABCA1, ABCA3, ABCA6, ABCA8, ABCD1, ABCD3, ACP1, ACSS2, ACTB, ACTC1, ADAM30, ADAM8, ADAMTS13, ADAMTSL1, AGAP1, AGO2, AHNAK2, AIG1, AJUBA, ALDH4A1, ALDH5A1, ALG13, ALK, AMBN, AMPD2, ANAPC11, ANKDD1B, ANKHD1, ANKMY1, ANKRD13D, ANKRD16, ANKRD30A, ANO1, ANO9, AP3B2, APOBEC3D, APOC3, APOE, ARFGEF1, ARHGAP27, ARHGAP39, ARHGAP45, ARHGEF10, ARHGEF6, ARID1A, ARID4A, ARL5A, ARSD, ASAP3, ASCL1, ASMTL, ATAD1, ATAD3B, ATG16L2, ATG2B, ATOSB, ATP13A2, ATP2A3, ATP6V0A4, ATXN2L, AUTS2, B4GALNT2, BCAP29, BHMT2, BICD2, BICDL2, BICRA, BIRC7, BLOC1S5, BMPER, BMS1, BRD2, BRS3, BRSK2, BRWD1, BST1, BTBD2, BTBD9, BTRC, C2CD3, C4orf33, C8orf58, C8orf82, CAAP1, CACNA1A, CACNA1F, CACNA1H, CACNA2D1, CACNB1, CACNB2, CAD, CADPS2, CALHM2, CALHM4, CAPN8, CATSPERQ, CBX6, CC2D2A, CCDC28A, CCND3, CCNK, CD27, CD46, CDC25B, CDC42EP1, CDCA2, CDH15, CDH23, CDH26, CDH3, CDHR2, CDK7, CEP70, CEP78, CEP83, CGN, CHD2, CHD8, CHRNA1, CHRNA4, CHTF18, CLINT1, CLPP, CLPSL1, CLPX, CMPK2, CNN2, CNTN6, COG4, COL11A1, COL20A1, COL26A1, COL4A4, COL5A3, COLGALT1, COX15, CPLANE2, CPNE1, CPSF1, CR1, CREBRF, CRELD2, CST6, CWC15, CWF19L1, CWF19L2, CYFIP1, CYP2D6, DACT2, DAGLB, DCAF8L2, DCPS, DDX1, DDX60L, DEDD, DENND4C, DGCR6, DHRS4L2, DHTKD1, DHX35, DIAPH1, DKC1, DMD, DMPK, DNAH11, DNAH17, DNAH3, DNAJC10, DOCK10, DOP1B, DPH3, DPY19L4, DSPP, DTL, DTX2, DUOX1, DYSF, DZIP1L, EDA, EDAR, EFCAB14, EIF2D, EIF3J, EIF3L, EIF4G3, ELAPOR1, ELN, ENDOU, ENTR1, EP400, EPHA6, ERAP1, ERCC2, ERCC6, ESRP1, ESS2, EVL, EXO1, EXOSC8, FAM120AOS, FAM161B, FAM185A, FANCD2, FBN1, FBRS, FBXL12, FCF1, FCGBP, FCRLB, FDX2, FHOD3, FIGLA, FLG, FLII, FLNA, FOXA1, FOXK2, FSD1, FURIN, FZD8, GALK2, GALNT9, GATA3, GCC2, GIMAP2, GLDN, GLI2, GLI3, GLMN, GLOD4, GLYR1, GMPS, GNAI3, GOLGA4, GPR153, GPR78, GPRC6A, GRAMD2B, GRB10, GREP1, GRIFIN, GRIK2, GRIP1, H1-2, H2AC15, H2AC25, H3C10, H3C11, HDAC9, HDGFL3, HHLA2, HLCS, HMCN2, HMGN2, HOMER3, HOXB2, HOXB6, HOXB7, HOXD4, HR, HYAL1, IARS1, IBTK, IFNAR2, IFNGR1, IGF1R, IGSF9, IGSF9B, IL12RB1, IL13RA1, IL22RA1, IL3RA, IL5RA, IL6R, INO80E, INPP5E, INPP5J, INTS3, INTS4, IQCE, IQGAP2, IQGAP3, IRAK2, IRGQ, IRS1, ISLR, ISLR2, ITGA1, ITGA4, ITGAM, ITGAV, ITPR3, ITPRIPL2, ITSN2, JAG1, KCNH2, KCNU1, KDELR1, KDM4B, KDM5A, KIAA0513, KIF21B, KIF5B, KIR3DL1, KIRREL3, KLHL28, KLHL29, KMT2B, KMT2E, KNSTRN, KPNA6, KPNA7, KRT24, KRT33A, KRT9, KRTAP10-3, KRTAP4-16, KRTAP5-1, LAMA1, LAMB4, LAMC1, LARP1, LARS1, LDB3, LDLRAD4, LGALS3BP, LIMD1, LLGL2, LMNB2, LNX2, LRCH2, LRP5, LRRIQ1, LRSAM1, LTBP3, LYZL2, MACF1, MACROD2, MAGEA12, MAGEC1, MAML2, MAN2B1, MANBA, MAP3K14, MAP3K5, MAP7, MAPK12, MAPKBP1, MARF1, MARK4, MAST4, MCF2, MDN1, MEF2A, MEIS3, METTL25B, MFN2, MGST3, MICAL1, MICOS13, MICU2, MLF1, MLLT1, MLLT6, MMP17, MNT, MOCOS, MON2, MPHOSPH9, MRPL15, MRPL4, MRRF, MS4A14, MS4A6A, MS4A6E, MSH4, MTF1, MTRR, MUC4, MUC6, MYBBP1A, MYBPC2, MYH14, MYH2, MYH7, MYO1F, MYO5C, MYO9A, NBPF3, NDST4, NDUFS7, NEB, NEK8, NELFA, NFATC1, NFIA, NFIB, NHERF2, NHLRC2, NINL, NLGN3, NLRP1, NLRP12, NOP14, NOP53, NOS3, NOVA1, NPBWR1, NPEPL1, NR1H2, NSMAF, NUFIP2, NUP210, NUP93, NYAP1, NYNRIN, OAZ2, OBSCN, OPLAH, OPN1SW, OR2M2, OSBPL3, P2RX5, P2RY11, PABIR3, PABPC4, PABPN1, PARD3B, PARG, PARP6, PASK, PATL1, PCDHA10, PCDHA12, PCDHA4, PCDHA6, PCDHA7, PCDHA8, PCDHB10, PCDHB11, PCDHB14, PCDHB15, PCDHB5, PCDHB6, PCDHGA12, PCIF1, PCNT, PDGFRB, PFKFB2, PGAM5, PGGT1B, PHF2, PHPT1, PHTF2, PIEZO1, PIGM, PIK3R1, PITRM1, PKD1, PKDCC, PLEKHA6, PLIN4, PLXNA3, PLXNB2, PLXNB3, PNPLA6, PNPLA7, POC1B, POC5, POLD1, POLN, POLR2B, POLR2G, POLR3E, POM121L2, POTEE, POU5F1, PPFIBP2, PRDM15, PRMT2IP, PRMT9, PROM1, PRR35, PRR5, PSEN1, PSG7, PSMB9, PSTPIP2, PTDSS2, PTH2R, PTPN3, QRFPR, QRSL1, QTGAL, R3HDM4, RAB3IP, RAD51, RAI1, RALGDS, RANBP2, RAPGEFL1, RAPH1, RAPSN, RASA2, RBFOX3, RBM19, RBM27, RBM6, RCOR3, RESP18, REST, REV1, REXO1, RFX8, RGPD3, RGS12, RMDN3, RNF144A, RNF180, RNF212, RNGTT, ROBO1, RPP21, RPS6KA1, RPTOR, RRN3, RUBCN, RWDD1, RWDD3, RYR1, SACK1E, SAE1, SAFB, SAMD14, SBNO2, SCAF1, SCAF4, SCAP, SCEL, SCN5A, SCRIB, SCUBE1, SDF4, SDK2, SEC14L2, SEC14L5, SEL1L3, SEPTIN1, SEPTIN12, SETD1A, SETD1B, SETD5, SEZ6L2, SF1, SH2B1, SH2D3C, SH2D4B, SH3GLB2, SH3RF1, SHMT1, SHROOM2, SIDT1, SIX5, SKA3, SKIC2, SLC12A2, SLC12A3, SLC12A7, SLC18B1, SLC25A22, SLC25A6, SLC2A3, SLC30A10, SLC34A2, SLC35A4, SLC35G5, SLC39A6, SLC3A2, SLC43A3, SLC4A2, SLC5A8, SLC6A6, SLIT2, SMAD4, SMARCA2, SMARCC2, SMR3A, SNAP91, SND1, SPAG5, SPATA31A6, SPDYE1, SPECC1, SPEM1, SPEM2, SPOPL, SPTBN5, SRPX2, SRRT, SSBP4, SSX7, ST8SIA6, STAB2, STT3A, STYK1, SUSD1, SUSD3, SYNCRIP, SYNGAP1, TACR2, TAF8, TAL1, TARBP1, TBC1D16, TBP, TBX1, TBX3, TCAP, TCF12, TCF7L2, TEDC1, TEP1, TET2, TFAP2C, TFAP2D, THOC6, TLE2, TMED2, TMEM120B, TMEM131L, TMEM140, TMEM17, TMEM190, TMEM242, TMPRSS4, TMPRSS5, TNFRSF8, TNIK, TNRC18, TOM1L1, TOMM6, TP53, TPPP, TPR, TRAF3IP2, TRAF7, TRERF1, TRIM25, TRIM37, TRIM4, TRIM51, TRIM64C, TRIOBP, TRIP10, TRIP12, TRMT44, TRPC4AP, TRPS1, TSHZ1, TSPAN10, TSPAN9, TTF1, TUBGCP6, TULP2, TXNDC11, TXNRD1, UBE2E1, UBXN7, ULK1, UPF2, UQCC2, URB1, URI1, USH1C, USH2A, USP34, USP42, USP47, VAX2, VILL, VN1R4, VPS13A, VPS35L, VPS45, VSIG8, VWA8, WNK2, WNT16, XAB2, YTHDC1, ZAN, ZBTB24, ZC3H7A, ZDHHC5, ZEB1, ZFX, ZNF134, ZNF334, ZNF408, ZNF419, ZNF44, ZNF479, ZNF518A, ZNF529, ZNF630, ZNF709, ZNF718, ZNF791, ZNF813, ZNF816, ZNF827, ZNF845, ZP2, ZSWIM4, ZXDB
Column: 41467_2020_14657_MOESM4_ESM.xlsx-Source_of_Supp_Table_3-Unnamed_1

Genes (38): ABCA1, ABCD3, AHNAK2, ARHGEF10, BCAP29, BST1, COL20A1, DPH3, EFCAB14, FOXK2, HHLA2, IFNGR1, IGSF9, IL6R, KPNA6, MACROD2, MEF2A, MFN2, MICAL1, MON2, NFATC1, NYNRIN, PABPC4, PARD3B, PDGFRB, PNPLA7, RAPH1, RBM19, RNGTT, RWDD3, SDF4, SH3RF1, SLC6A6, TCAP, TCF12, TMEM190, TP53, URB1
Column: 41467_2020_14657_MOESM4_ESM.xlsx-Source_of_Supp_Table_4-Unnamed_1

Paper: PMC7018822
